Source: Rummagene, which extracts columns of genes from supplementary tables. Genes are given as human symbols even where the study used another organism, and not in the table's order.

Genes (14): COMT CYP17A1 FBXO38 HSD17B6 KANSL1 NR0B1 RYR3 SMOC2 SOX9 SRD5A2 SRY STS SULT2A1 TDRP
Column: table_s1_qfad057.docx-0-Table_S1_Genes_analyzed_in_this_study_1
Caption: showed low coverage rates, only the remaining 176 genes were examined in this study (**Table S1**)  Click here for additional data file

Genes (58): AKR1C2 AKR1C4 AMH AMHR2 ARX ATF3 ATRX BMP15 BMP4 BMP7 BNC2 CBX2 CYB5A CYP11A1 CYP17A1 DGKK DHCR7 DHH DMRT1 EMX2 FGF10 FGF9 FGFR2 FKBP4 FOXL2 GATA4 GSTM1 GSTT1 HHAT HOXA13 HOXA4 HOXB6 HSD17B3 HSD3B2 INSL3 LHB LHCGR MAMLD1 MAP3K1 MID1 NR0B1 NR2F2 NR3C1 NR5A1 NUP107 POR RXFP2 SOX10 SOX9 SRD5A2 STAR TSPYL1 WNT4 WT1 WTAP WWOX ZFPM2 ZNRF3
Column: table_s1_qfad057.docx-0-Table_S1_Genes_analyzed_in_this_study_3
Caption: showed low coverage rates, only the remaining 176 genes were examined in this study (**Table S1**)  Click here for additional data file

Genes (10): AKR1C3 CYP11B1 CYP21A2 HSD11B1 HSD11B2 HSD17B2 HSD3B2 PAPSS2 SRD5A1 SULT2A1
Column: table_s1_qfad057.docx-0-Table_S1_Genes_analyzed_in_this_study_4
Caption: showed low coverage rates, only the remaining 176 genes were examined in this study (**Table S1**)  Click here for additional data file

Genes (36): ANOS1 FGF17 FGF8 FGFR1 FLRT3 FSHB GATA4 GLI2 GLI3 GNRH1 GNRHR HESX1 HS6ST1 IL17RD KISS1 KISS1R LEP LEPR LHB LHX3 LHX4 MAGEL2 MKRN3 NR0B1 NSMF OTX2 POU1F1 PROK2 PROKR2 PROP1 SEMA3A SOX2 SPRY4 TAC3 TACR3 WDR11
Column: table_s1_qfad057.docx-0-Table_S1_Genes_analyzed_in_this_study_5
Caption: showed low coverage rates, only the remaining 176 genes were examined in this study (**Table S1**)  Click here for additional data file

Genes (33): BCDIN3D BDNF CADM1 CENPW DLK1 FRS3 GNRHR GPRC5B INHBA KISS1 KISS1R LEKR1 LGR4 LIN28B MAF NCOA7 NEGR1 PCSK1 PCSK2 PDYN PTTG1 RXRG SEC16B SIX6 SLC22A2 STARD4 TAC3 TACR3 TENM2 THRB TMEM18 USF2 VDR
Column: table_s1_qfad057.docx-0-Table_S1_Genes_analyzed_in_this_study_6
Caption: showed low coverage rates, only the remaining 176 genes were examined in this study (**Table S1**)  Click here for additional data file

Genes (14): BRS3 CARTPT CCKAR CHODL DGKK ECEL1 GABRG1 GLRA3 IRS4 KDM5C KDM6A NNAT PAK3 SYTL4
Column: table_s1_qfad057.docx-0-Table_S1_Genes_analyzed_in_this_study_7
Caption: showed low coverage rates, only the remaining 176 genes were examined in this study (**Table S1**)  Click here for additional data file

Genes (13): EFNA1 FLI1 GLI3 GLIS1 HOXD11 HOXD12 LDAH LIN28B OLA1 SALL1 SALL3 SMOC1 TOX3
Column: table_s1_qfad057.docx-0-Table_S1_Genes_analyzed_in_this_study_8
Caption: showed low coverage rates, only the remaining 176 genes were examined in this study (**Table S1**)  Click here for additional data file

Paper: PMC10642543
